Gene lists read by software from the paper's tables and supplementary files (Rummagene). Names were converted to human gene symbols, whatever the organism studied; row order is not kept.

Genes (9): CA4 FRMD3 GMIP GPD1 ITIH5 KPNA2 LRP4 PTPRE SMOC2
Column: MOL2-16-1611.nxml--Symbol
Caption: P values of the two‐group comparison for the nine proteins are listed in Table **2**  Nine differentially expressed proteins confirmed by PRMPTPRELRP4KPNA2FRMD3SMOC2GPD1GMIPCA4ITIH5

Paper: PMC9019893
